Source: Rummagene, which extracts columns of genes from supplementary tables. Genes are given as human symbols even where the study used another organism, and not in the table's order.

Genes (10): C12orf57 C2 C3 C4A C5 C6 C7 C9 PLAC8 SUPT20H
Column: 13059_2024_3265_MOESM3_ESM.xlsx-Integrated_Tropho_scATAC-ATAC_seurat_clusters

Genes (12): BBS9 C12orf57 C2 C3 C4A C5 C6 C7 C9 PLAC8 SUPT20H TBL1XR1
Column: 13059_2024_3265_MOESM3_ESM.xlsx-Integrated_Total_cell_scATAC-ATAC_seurat_clusters

Genes (85): ACD APBA1 BLCAP CDH18 CDK4 CDKN1C CHMP2A CMKLR2 COL9A3 CPA4 CSF2 DGCR6 DGCR6L DIO3 DIRAS3 DLK1 DLX5 DNMT1 DVL1 EGFL7 ERAP2 FAM50B FASTK FBRSL1 FERMT2 FGFRL1 FUCA1 GATA3 GLIS3 GNAS GRB10 HES1 HOXA5 HOXB2 HOXC9 HSPA6 IFITM1 IGF2 KBTBD3 KCNQ1 LIN28B LY6D MEST MKRN3 MZF1 NAA60 NAP1L5 NDN NLRP2 OTX1 PEG10 PEG3 PEX10 PIERCE1 PKP3 PPP1R9A PRDM16 PTPN14 RAB1B RAC1 RHOBTB3 RPL22 SGCE SGK2 SLC4A2 SLC67A1 SMOC1 SNRPN SNURF SPON2 ST8SIA1 SVOPL TFPI2 TIGD1 TMEM60 TMEM88 TP53 TSHZ3 UBE3A ZDBF2 ZFAT ZFP36L2 ZIM2 ZNF225 ZNF396
Column: 13059_2024_3265_MOESM7_ESM.xlsx-Imprinted_DE_genes_in_Fig4g-gene

Genes (82): AOC1 ASCL2 ATP5F1E BEX3 BGN BTNL9 CCL3 CCL4 CCL4L2 CD14 CDKN1C CLEC3B CLU COL17A1 COL3A1 CRHBP CSH1 CST6 CXCL2 DCN DLL4 EBI3 EGFL6 FABP4 FBLN1 FBLN5 FCGR2C FKBP1A FLT1 FOSB FSTL1 FSTL3 GDF15 H4C3 HPGD HTRA1 ID3 IFITM1 IGF2 IGFBP1 ISM2 ITGB1 JPT1 KL KLF15 KRT18 KRT19 KRT7 KRT8 LGALS3BP LVRN MCTP1 MFAP5 MYL12A NOTUM OSBPL8 PAPPA2 PECAM1 PEG10 PHACTR2 PHLDA2 PLVAP PPDPF PRG2 PTPRF QSOX1 RHOB RPL9 RPS3A RPS4Y1 RRAD RSPO3 S100P SERPINE1 SERPINE2 SLC16A1 SPP1 TAC3 TIMP2 TINAGL1 TPM1 XAGE2
Column: 13059_2024_3265_MOESM8_ESM.xlsx-List_of_cargo_genes-gene

Paper: PMC11075363
